Gene lists read by software from the paper's tables and supplementary files (Rummagene). Names were converted to human gene symbols, whatever the organism studied; row order is not kept.

Genes (11): SHBG, VEGFA, MIF, NOX4, CBR1, TERT, GSK3B, IL2, ESR1, ESR2, ABCG2
Column: 12967_2023_Article_4122.nxml--Target_name
Caption: consisted of 11 nodes and 17 edges, and 5 (ALDH2, PON1, ERN1, NR4A1, and GPR**3**)  The degree value of targets on PPI networkVEGFAESR1ESR2IL2TERTABCG2GSK3BMIFSHBGCBR1NOX4

Paper: PMC10111676
